Paper: PMC13811246
Source: Rummagene, which extracts columns of genes from supplementary tables. Genes are given as human symbols even where the study used another organism, and not in the table's order.

Column: mmc1.pdf-7-Gene; mmc2.pdf-23-Gene
Genes (8): OSR2, TCEA3, OR2V2, ULBP1, ELMO1, GRIN2D, NCR2, SALL3
